Gene lists read by software from the paper's tables and supplementary files (Rummagene). Names were converted to human gene symbols, whatever the organism studied; row order is not kept.

Genes (1218): A1BG ABCA5 ABCB10 ABCC1 ABCD1 ABCG1 ABHD2 ABHD6 ABL1 ACAP1 ACAP2 ACBD4 ACBD5 ACCS ACER3 ACOT13 ACP6 ACSF2 ACSL5 ACSS2 ACVR1 ACVR1B ADAM28 ADAMDEC1 ADAMTSL4 ADAT3 ADCK2 ADCY2 ADCY6 ADCY7 ADD2 ADD3 ADGRA2 ADGRE1 ADGRG1 ADGRG3 ADGRG5 ADGRL3 ADHFE1 ADIPOR1 ADRB1 ADRM1 AGRN AGTPBP1 AHCYL1 AHR AHSP AIF1 AK2 AKAP1 AKAP9 AKR1B1 ALAS2 ALDH1A1 ALDH2 ALKBH7 AMN1 ANAPC4 ANGPT1 ANGPT2 ANGPTL4 ANKFY1 ANKH ANKRD6 ANKS6 ANO10 ANO6 ANXA3 ANXA4 AP1G2 AP1S2 AP1S3 AP2S1 AP3M1 API5 APOC2 APOE AQP11 ARAP1 ARC AREL1 ARF3 ARF4 ARFGEF1 ARHGAP22 ARHGAP27 ARHGAP4 ARHGAP45 ARHGAP9 ARHGEF1 ARHGEF3 ARL6IP5 ARMC5 ARPC5 ARRB1 ARRDC4 ARX ASAP2 ASB13 ASNS ASRGL1 ATG13 ATG14 ATG16L2 ATG9A ATOSB ATP11A ATP13A2 ATP5F1D ATP6V0E2 ATP6V1A ATP6V1E2 ATP8A1 ATP8B4 AVEN B4GALT2 B4GALT3 BABAM2 BACE1 BAG1 BAG2 BAP1 BBS2 BCAR1 BCAT1 BCKDK BCL11A BCL11B BCL7B BCL9 BCS1L BEND4 BEX2 BEX3 BID BIN2 BIVM BLOC1S6 BMAL2 BMP8B BPGM BRD2 BRF1 BRPF3 BSDC1 BSG BTBD16 BTBD3 BTBD8 BTF3L4 BUD23 BUD31 C1RL CA13 CA3 CABIN1 CACNB3 CALCRL CALHM6 CALN1 CALR CALU CAMK1D CANX CAP1 CARD11 CARD16 CARD8 CASP1 CAVIN2 CBFB CBR1 CBX6 CCDC102A CCDC106 CCDC24 CCDC3 CCDC59 CCDC6 CCDC88B CCL24 CCND1 CCND2 CCND3 CD109 CD164 CD2 CD247 CD28 CD2BP2 CD300A CD300LF CD37 CD3D CD52 CD58 CD63 CD80 CD82 CD8B CDC34 CDC42BPB CDC42EP4 CDCP1 CDK18 CDR2 CEACAM1 CEBPE CENPV CERS4 CETP CFAP97 CHCHD2 CHCHD7 CHIC1 CHRNE CIB1 CKB CLCN5 CLCN7 CLDN5 CLEC11A CLEC16A CLIC2 CLIP2 CLIP4 CLK1 CLN5 CLSTN3 CMTM4 CNKSR3 CNTLN COL24A1 COL25A1 COL4A2 COMMD3 COMMD7 COPE COPS3 COX15 COX4I2 COX7A2L CPEB4 CPNE3 CPNE8 CPT1A CPT1B CPVL CRIP1 CRISPLD1 CSF3R CSHL1 CSK CSNK1G3 CSRP1 CST7 CTH CTNNBL1 CTPS2 CTSD CTSE CUTC CXCL12 CXCL6 CXCL9 CXXC5 CYB561 CYFIP1 CYFIP2 CYP27A1 CYP2C8 CYP2E1 CYP2U1 CYP4F2 CYP51A1 CYSLTR1 CYTH2 CYTH3 CYTH4 DAB2 DAGLB DAPK1 DCP2 DCUN1D2 DDA1 DDIT4 DDOST DEAF1 DENR DEPDC7 DEXI DGAT1 DHPS DHRS3 DIABLO DIAPH1 DIS3L DLL4 DNAJB1 DNAJB11 DNAJB9 DNAJC10 DNAJC4 DNASE1L1 DNM3 DNMT3B DOCK1 DOCK8 DOK7 DOT1L DPEP2 DPP4 DPP7 DPPA4 DPY19L4 DPYD DPYSL2 DPYSL3 DRC8 DSC1 DTD1 DTX4 DUSP18 DUSP6 DVL3 DYNLL2 DYNLRB1 E2F5 EAF2 ECHDC3 EDC4 EFCC1 EFEMP2 EFS EI24 EID1 EIF2AK1 EIF2AK4 EIF3A EIF4G2 EIPR1 ELOVL7 EMC2 EMC6 ENG ENO1 ENOPH1 ENOX2 ENPP2 ENPP4 EPB41L2 EPB42 EPG5 EPS15L1 EREG ERGIC3 ERLEC1 ERMP1 ESYT1 ETFDH ETS2 EVA1B EXOC4 EXOC6 EZR F12 F2R F2RL1 FADS1 FAM120A FAM124B FAM81B FANCF FAR2 FBLN1 FBXW9 FCER1A FCHO2 FEM1A FEM1C FERMT3 FGD2 FGF13 FGFR1 FGR FHL1 FIBP FKBP3 FKBP5 FKTN FLT3 FLT4 FMNL2 FNDC3B FNIP2 FPGT FRG1 FRMD4B FUT7 FXR1 FXR2 G6PD GAB2 GABRE GADD45B GALNT1 GALNT12 GALNT6 GAPDH GAREM1 GAS2 GAS2L3 GATA3 GATA4 GDAP1 GDE1 GFPT1 GFRA3 GGTA1 GIPC2 GJB3 GLCCI1 GLI2 GLIS3 GLRX5 GLTP GNAI1 GNG2 GOLGA2 GOLGA3 GOLM1 GOLPH3 GPT GRAMD1C GRINA GRK5 GRK6 GRTP1 GSAP GSTP1 GUCY1A1 GUCY1B1 GYPB GYPC H2AZ2 HACD2 HADH HAGH HARS1 HBB HBM HDAC9 HDC HEATR3 HEATR6 HERC4 HERPUD2 HES6 HEXD HGF HIP1 HLA-G HLF HLX HMBS HNMT HOPX HOXA10 HOXA2 HOXA3 HOXA4 HOXA5 HOXA6 HOXA7 HOXA9 HOXB2 HOXB3 HOXB4 HOXB5 HOXB6 HOXB7 HSD17B11 HSD17B4 HSDL1 HSDL2 HSH2D HSP90B1 HSPA5 HTATIP2 HTR1F HYAL4 HYOU1 IARS2 ICA1 ICAM3 ICE2 IDH3A IDS IFI35 IFITM2 IFT52 IFT80 IGDCC4 IGF2BP2 IGF2BP3 IGF2R IGFBP4 IGLON5 IGSF10 IL12A IL27RA IL2RA IL36G IL6R IL7 ING1 INHBA INO80B INO80C INPP4B INPP5B INPP5F INSR INTS3 INTU IP6K1 IQCE IRF3 IRF5 IRX1 ISCU ITGA2 ITGAL ITGAM ITGB2 ITGB4 ITK ITM2A ITPR1 JAML JPT1 JUP KAT2A KBTBD8 KCNE5 KCNF1 KCNK12 KCTD1 KCTD12 KCTD15 KCTD3 KDM1B KDM5B KIAA1328 KIF16B KIF1B KIF26A KIF26B KIF5B KLHL23 KLRB1 KLRK1 KMT2E KRABD4 KRI1 KRT14 KRT36 L3MBTL4 LAMA5 LAP3 LAPTM4B LAT2 LAX1 LBH LCT LDLRAP1 LEF1 LGALS12 LHFPL2 LILRB2 LIPA LMBR1L LMO2 LMTK2 LNX2 LOXL4 LPIN1 LPP LRBA LRCH1 LRP8 LRRC63 LRRC8A LRRCC1 LRRK1 LSP1 LST1 LTA4H LTB4R LTK LUZP1 LY9 LYRM1 LZTS2 MACROH2A2 MAGEF1 MANF MANSC1 MAP2K3 MAP2K6 MAP3K5 MAP4K2 MAP4K4 MAP7 MAP9 MAPRE1 MARCKSL1 MAST4 MAZ MBP MBTPS1 MCAM MCU MECOM MED25 MEF2C MEIS1 MEPCE METRN MEX3C MFF MFN2 MGAT3 MGST2 MICALL2 MKNK2 MKRN1 MMD MMP14 MMP7 MMRN1 MPO MPP7 MPZL2 MRAS MRI1 MRPS22 MS4A3 MSI2 MSLN MT2A MTCP1 MTHFD2 MVP MYH11 MYH13 MYLK MYOF NAA60 NAAA NAB1 NAGA NAPRT NBEA NBL1 NCOR2 NCR2 NDEL1 NDFIP1 NDFIP2 NDST2 NDUFC1 NDUFS7 NDUFS8 NECTIN1 NEIL2 NEK6 NELL2 NGDN NIBAN1 NIFK NIPA1 NKIRAS2 NKX2-3 NLGN4Y NLRP2 NMT2 NMU NPDC1 NPR2 NPTX2 NR6A1 NRBP1 NRDC NRIP1 NRM NRXN2 NSMCE4A NT5DC3 NTAQ1 NTNG2 NTRK3 NUDCD1 NUP210 NXPE3 NYNRIN OAS3 OBSL1 OLFML2A OPN3 OR2L13 ORAI2 OSBPL1A OSBPL3 OSBPL5 OTULIN OXCT1 P2RX4 P4HA1 P4HB PAAF1 PACS2 PAK1 PAQR6 PAQR8 PARP3 PARVB PBX3 PBX4 PCCA PCCB PCED1A PCED1B PCGF1 PCNT PCYOX1L PDCD4 PDCD6 PDE3B PDE4DIP PDE7B PDIA3 PDIA4 PDLIM2 PDLIM5 PDPN PDZRN4 PEA15 PECAM1 PEDS1 PF4 PGBD5 PGM1 PGM2 PGRMC1 PHACTR1 PHACTR2 PHETA2 PHGDH PHKA1 PHKB PHOSPHO2 PHYKPL PIEZO2 PIGF PIGM PIKFYVE PIM1 PIP4P1 PIP4P2 PJA2 PKIA PKM PLA2G4A PLAAT5 PLCB2 PLCB4 PLEKHB2 PLIN2 PLIN3 PLPBP PLPP5 PLS1 PLSCR1 PLTP PLXNC1 PNPLA2 PNPLA8 PNRC1 POGLUT2 POLI POLR2A POLR3GL PPA1 PPARG PPAT PPBP PPFIBP1 PPFIBP2 PPIB PPIL3 PPM1A PPM1F PPM1M PPP1R13L PPP1R15A PPP1R18 PPP1R21 PPP1R7 PPP2CA PPP2R2D PRAM1 PRDM16 PRDX1 PRELID1 PRELID3A PREX1 PRF1 PRKAR2B PRKCD PRKCZ PRMT7 PROM1 PRPF19 PRPF38A PRPF8 PRR7 PSMB10 PSMC2 PSMD9 PSMG1 PSTPIP2 PTBP3 PTER PTGFR PTGS1 PTH2 PTP4A1 PTP4A3 PTPN6 PTPRN2 PXK PYCARD PYHIN1 QDPR QSOX2 QTRT1 RAB27A RAB27B RAB31 RAB34 RAB37 RAB5B RAB6B RABGAP1 RAC2 RAD23B RALY RANBP9 RAP1GDS1 RAP2A RASGRP2 RASGRP4 RASL10A RBCK1 RBFOX2 RBM17 RBM25 RBM3 RBM45 RBPMS RECK REEP5 RER1 RETREG2 RGL2 RGS14 RGS19 RHBDD2 RHEBL1 RHOBTB3 RIPK3 RIPOR2 RMDN1 RNASEK RNASET2 RNF10 RNF13 RNF130 RNF141 RNF144B RNF145 RNF181 RNF214 RNF43 RNF44 ROBO3 RPAIN RPN1 RPS6KA1 RPS6KA2 RPS6KL1 RSU1 RTL6 RTL8C RTN2 RUSC2 RXFP1 S100A9 S100B S100P S1PR1 SAP130 SARM1 SAV1 SBF2 SCAMP2 SCAND3 SCAPER SCD SCD5 SCHIP1 SCMH1 SCN2A SCN9A SCRN1 SCYL3 SDAD1 SDSL SEC13 SEC24A SECISBP2L SELENOW SELP SELPLG SEMA3F SEMA4B SEMA4D SEPTIN11 SERPINB6 SERPINB8 SERPINI2 SESN1 SF3B5 SFMBT1 SFXN1 SFXN3 SGMS2 SGPL1 SH3BGRL2 SH3BP1 SH3BP4 SH3BP5 SH3GLB2 SH3TC1 SH3TC2 SHISAL2A SHQ1 SHTN1 SIGIRR SIGMAR1 SIPA1 SIPA1L1 SIX3 SKA2 SKAP2 SLC14A1 SLC15A2 SLC16A3 SLC22A4 SLC22A5 SLC24A3 SLC25A12 SLC25A28 SLC25A3 SLC25A38 SLC27A2 SLC2A10 SLC2A5 SLC35B1 SLC35B4 SLC38A1 SLC38A2 SLC39A7 SLC40A1 SLC44A1 SLC66A1 SLC7A5 SLC7A6 SLC7A8 SLC8A1 SLC8A3 SMC4 SMC5 SMCHD1 SMIM43 SMPDL3B SMYD2 SNRNP35 SNX10 SNX2 SOCS2 SORT1 SOX15 SP140 SPAG1 SPATA2 SPATA6 SPATS2 SPATS2L SPECC1L SPG21 SPINK2 SPINK5 SPIRE1 SPNS3 SPON1 SPRR1A SPSB3 SQLE SREBF1 SRP19 SRPRA SRSF8 SSR2 SSR3 SSR4 ST18 ST3GAL5 ST7 STAG3 STAR STIM1 STIM2 STING1 STK10 STK17A STK25 STON1 STRIP1 STX18 SUPT6H SURF4 SUSD3 SV2A SVIL SWAP70 SYCP3 SYNE1 SYNGR1 SYT11 SYTL1 SYTL4 SYVN1 TAC3 TAFA5 TAMALIN TAS2R14 TAX1BP1 TBC1D8B TBPL1 TCEA2 TCEAL9 TCF15 TCF3 TCF4 TCIRG1 TCP10L TENT5C TFEB TFEC TFIP11 TGFB1 TGFB1I1 TGIF1 THAP10 TIGIT TIMM17A TIMP1 TLE1 TM7SF2 TMC8 TMCC2 TMEM109 TMEM135 TMEM144 TMEM14A TMEM163 TMEM175 TMEM182 TMEM184B TMEM200A TMEM205 TMEM25 TMEM38B TMEM39A TMEM65 TMEM71 TMEM80 TMEM91 TMIGD2 TMSB10 TNFRSF10D TNFSF4 TNNT3 TNS3 TOB1 TOM1L1 TOP1 TP53BP2 TPD52 TPM2 TPSAB1 TRA2B TRADD TRAT1 TRDMT1 TREML2 TRH TRIB2 TRIM32 TRIM44 TRIM66 TRIP12 TRMT6 TRPS1 TSC22D4 TSEN34 TSLP TSPAN2 TSPAN32 TSPAN7 TTC5 TTC7A TUBA1B TUBB2A TUBB4B TUG1 TULP4 TWF2 TXNDC12 TXNDC5 TYW2 UACA UBA52 UBA6 UBA7 UBALD2 UBB UBE2G2 UBE2Q2 UBN1 UBR4 UBTF UFC1 ULK3 UNC119B USP25 USP45 USP6NL UXT VARS2 VAV1 VAV3 VCAN VDR VEGFA VNN1 VNN2 VPS26C VPS41 VPS8 VSIG10 VSNL1 VSTM1 VWA5A VWA8 VWCE VWF WDFY4 WDR17 WDR49 WDR91 WHAMM WIPI2 WWC2 YIPF2 YIPF6 YKT6 YPEL2 YTHDC2 YWHAB ZAP70 ZBTB38 ZBTB48 ZC2HC1A ZC3H12C ZC3HAV1 ZCCHC2 ZDHHC13 ZFAND2A ZMAT3 ZMIZ1 ZNF133 ZNF287 ZNF300 ZNF334 ZNF385C ZNF415 ZNF467 ZNF469 ZNF503 ZNF557 ZNF622 ZNF654 ZNF664 ZNF814 ZSCAN25
Column: pcbi.1004888.s010.csv--AML
Caption: associated with survival time based on the Cox proportional hazards model (p-value < 0.01) (**S3 Table**)  Survival p-values computed in AML2 and LUAD1.Genes that had a p-value from the Cox proportional hazards model (computed using survival R package) smaller than 0.01 were considered significantly associated with survival. These include 1,280 genes (AML), and 1,273 genes (LUAD). The BRC2 data are not publicly available.(CSV)  Click here for additional data file

Genes (1164): ABAT ABCA3 ABCC2 ABCC6 ABCC8 ABHD11 ABHD14A ABTB1 ACAD8 ACBD4 ACOXL ACSL1 ACSM5 ACSS1 ACSS3 ACTN1 ACTR1B ACTR2 ADA ADA2 ADAM10 ADAM12 ADAM33 ADAMTS5 ADCY9 ADGRD1 ADGRF4 ADGRV1 ADM ADM2 AFAP1 AGER AGFG1 AGPAT2 AGPS AHNAK2 AHSA1 AK1 AKAP1 AKAP12 ALAD ALDH2 ALOX15B AMBP AMT ANGPTL4 ANLN ANO9 AP1M2 AP2M1 AP3S1 APBB2 APCDD1L ARAP1 AREG ARHGAP11A ARHGAP45 ARL17A ARMH1 ARRB1 ARRB2 ARSI ARVCF ASAP3 ASB16 ASCL2 ASPH ASPM ASTE1 ATAD3C ATAT1 ATF7IP2 ATG12 ATG16L2 ATP13A4 ATP2B1 ATP6V0A1 ATP6V1G2 ATP8A1 ATPAF2 AVEN B3GALT2 B3GNT5 B3GNT8 B4GALT1 BAIAP3 BBS1 BCAM BCAR3 BCAT2 BDH2 BEGAIN BEND6 BEST4 BEX4 BEX5 BICDL2 BIRC3 BMAL2 BMP1 BNC1 BPIFB2 BSPRY BTBD9 BTG2 BTN2A2 BTNL9 BZW1 C11orf21 C11orf52 C12orf76 C16orf86 C16orf89 C19orf44 C1QTNF6 C1QTNF9B C1orf210 C20orf96 C2CD2L C2orf81 C3orf18 C3orf62 C4BPA C6 C6orf47 CA11 CA5B CACFD1 CACNA1D CACNA2D2 CACNB1 CACYBP CAMK1D CAMKK1 CAMP CAMSAP2 CAMSAP3 CAMTA2 CAPN12 CAPN13 CAPN3 CAPS CAPZA1 CARMIL3 CARNS1 CASP14 CATSPERE CATSPERG CBFA2T3 CBX7 CC2D1A CCDC146 CCDC154 CCDC157 CCDC159 CCDC191 CCDC24 CCDC40 CCDC69 CCDC88B CCDC88C CCNA2 CCNB1 CCNB2 CCR6 CCT3 CCT4 CCT6A CCT8 CD109 CD276 CD302 CD40LG CD70 CDADC1 CDC42BPB CDC73 CDCA2 CDCA4 CDCP1 CDH26 CDIN1 CDK1 CDK20 CDK5RAP3 CDKL2 CDKN3 CDRT4 CENATAC CENPH CENPK CEP55 CERS4 CES4A CFAP119 CFAP70 CFAP92 CGNL1 CHAD CHADL CHCHD3 CHDH CHEK1 CHIA CHIT1 CHKA CHST5 CIDEC CIMAP1B CIRBP CIROZ CISH CKAP2L CKMT2 CKS1B CLCA1 CLDN23 CLEC17A CLEC18A CLEC3B CLHC1 CLIC6 CLMB CLMP CLUL1 CMAS CMTM7 CNGA3 CNIH1 CNKSR1 CNNM1 CNPPD1 CNTD1 CNTLN CNTN3 COA3 COL22A1 COL4A6 COL5A1 COL5A2 COL9A2 COPS8 COQ10A COQ8A CORO7 COX14 CPEB3 CPNE8 CPT2 CR2 CREG2 CRHR2 CRTAC1 CRTC1 CRYL1 CTF1 CTSH CTSL CUL4B CWC25 CXCL17 CYB561 CYP17A1 CYP20A1 CYP27A1 CYP2D6 CYP4B1 DAPK2 DBP DCAF11 DCAKD DCPH1 DCUN1D1 DDIT4 DENND1C DENND6B DEPDC1 DEPDC1B DIAPH3 DKK1 DLEC1 DLGAP5 DMD DNAH1 DNAH2 DNAJB4 DNAJC28 DNAJC30 DNALI1 DNASE2 DNASE2B DOK1 DRC12 DRC4 DSC2 DSG2 DSG3 DTL DTNBP1 DUSP26 DUSP5 DUT E2F7 ECHDC2 ECT2 EFCC1 EGLN1 EHBP1 EID2B EIF2AK3 EIF2S1 EIF3J EIF5AL1 ELAPOR1 ELF5 ELMOD3 ELOVL2 EMID1 ENO1 ENO3 ENOX1 ENPP5 ENTPD7 ENTREP1 EPHA2 EPHX1 EPHX3 EPM2AIP1 EPOR EREG ERLIN1 ERO1A ERO1B ERRFI1 ESPN ESRP2 ESYT3 ETF1 ETFBKMT ETHE1 EXO1 EXPH5 EXT1 EZH1 F2RL1 FAAH FAIM2 FAM117A FAM131C FAM13B FAM149A FAM174B FAM178B FAM181A FAM184A FAM219B FAM221B FBN2 FBP1 FBXO16 FCAMR FCGRT FCHSD1 FCRL1 FCRL6 FCRLB FGD3 FGF18 FGF5 FHIT FHL2 FIBCD1 FITM1 FJX1 FKBP4 FLNC FOSL1 FOSL2 FOXM1 FRMD6 FRMPD2 FRRS1 FRS3 FSCN1 FST FSTL3 FUCA1 FUT1 FUT4 FYB2 G3BP1 GADD45G GALNT11 GALNT2 GAPDH GATD1 GBE1 GCDH GDF15 GDPD1 GFPT2 GFRA3 GGA1 GGA2 GGT6 GGTLC1 GHDC GJA1 GJB2 GJB3 GLB1L GLB1L2 GLI2 GLS2 GMPS GNA14 GNAI3 GNB4 GNG12 GNG7 GNMT GNPNAT1 GOLGA8A GPC6 GPD1L GPR108 GPR153 GPR37 GPR75 GPR87 GPRIN1 GPRIN2 GPX8 GRAMD2A GREB1L GRID2IP GRIP1 GSK3A GSTM2 HABP2 HAGH HAS2 HCN2 HDAC11 HDAC5 HEMK1 HID1 HJURP HLA-DMA HLA-DOB HLF HMGA1 HMGN3 HMMR HPN HS3ST2 HSD11B1L HSD17B13 HSD17B14 HSDL1 HSH2D HSP90AA1 HSPA4 HSPB9 HVCN1 ICA1L ICAM3 IDO2 IFT140 IGF2BP1 IGFALS IGFBP1 IGLON5 IKBIP IKZF4 IL16 IL17RB IL17REL INHBA INPP5B INPP5J INPP5K INTS13 IP6K2 IQCC IRX2 IRX3 IRX5 ITGA2 ITGA5 ITGA6 ITGB1 ITGB4 IVD IZUMO4 JAG1 JMJD7-PLA2G4B KAT8 KCNF1 KCNG1 KCNJ11 KCNK5 KCNQ1 KCTD7 KDF1 KIAA1328 KIAA1549L KIF11 KIF12 KIF14 KIF18A KIF20B KIF4A KIR2DL1 KLB KLC4 KLF15 KLF4 KLHDC7A KLHDC8B KLHDC9 KLHL26 KLHL32 KLHL4 KLK11 KLK8 KLRB1 KNL1 KPNA2 KPNA4 KRAS KREMEN1 KRT14 KRT16 KRT17 KRT6A KRT6B KRT6C KSR2 KYNU LAMB1 LAMC1 LAMC2 LARGE2 LDHA LDHD LDLRAD3 LETM2 LHFPL3 LIMD1 LINGO2 LMO3 LOC728743 LOX LOXL2 LPGAT1 LRFN4 LRIG1 LRP2BP LRRC10B LRRC27 LRRC36 LRRC37A LRRC37A2 LRRC37B LRRC56 LRRC75A LSM11 LTC4S LUC7L LY6G5C LY6K LY9 LYAR LYPD3 LYRM9 MACO1 MAD2L1 MAFK MAGEH1 MAGIX MAL MAP3K20 MAPRE3 MARCHF4 MARCHF9 MARVELD1 MAST3 MATCAP1 MAU2 MB21D2 MBIP MBOAT1 MBTPS2 MECOM MED26 MEI1 MELTF MEP1A MESD MFSD2A MGAT5B MGMT MIEF2 MIGA2 MIMS2 MKI67 MKS1 MLLT6 MMADHC MMP14 MOAP1 MON1A MPND MPV17L2 MRNIP MROH8 MRPL15 MS4A1 MSANTD3 MST1 MT2A MTHFD1L MTMR8 MTURN MTUS1 MUSTN1 MUTYH MVB12B MYBPHL MYL5 MYLIP MYLK3 MYO15A MYO1E MYO6 MYOZ1 N4BP2L1 NAPB NAPSA NBN NCALD NCAPG NCEH1 NCKAP1 NDNF NECAB3 NEDD1 NEDD4 NEIL1 NEK8 NEMP2 NEU1 NICN1 NID2 NISCH NKX2-1 NLRP1 NMD3 NOXA1 NPAS2 NPRL2 NR0B2 NR3C2 NRAS NRL NSUN7 NTS NTSR1 NUCB2 NUDT14 NUDT16L1 NUDT18 NUP37 NUPR1 OCEL1 ODAD3 ODAD4 OGT OIP5 OLA1 OPN3 OR2A4 ORMDL3 OSBPL2 OSCP1 OSGIN2 P2RX1 P2RX2 P2RX4 P4HTM PABIR1 PABPC1L PALM3 PANX1 PAOX PARM1 PARP15 PARS2 PBX4 PBXIP1 PCDH7 PCK2 PCMTD2 PCP2 PCP4 PCP4L1 PDIK1L PDK2 PDLIM7 PEBP1 PERP PGAM1 PGAM4 PGAP3 PGC PGK1 PGM2 PGPEP1 PGS1 PHF1 PHKG2 PHLDB2 PHYHD1 PIK3IP1 PIP4P1 PIP5KL1 PIPOX PKHD1L1 PKIB PKM PKP2 PLA2G3 PLA2G4F PLAUR PLCB2 PLCD3 PLEC PLEK2 PLEKHB1 PLEKHF1 PLIN3 PLIN5 PLK1 PLOD2 PLPPR1 PLSCR1 PMEPA1 PNMA2 PNPLA7 POGLUT2 POSTN POU6F1 PPFIBP1 PPFIBP2 PPM1M PPOX PPP1R13B PPP1R3E PPP1R3G PPTC7 PRC1 PRCD PRDM16 PRKCD PRKCZ PRMT8 PRR11 PRR14 PRRG1 PRRG2 PRRT3 PSD4 PSG3 PSG5 PSMD2 PTGDR2 PTGDS PTGES3 PTPN6 PTRH1 PTX3 PVR PWP1 PXMP4 PXN PYGL RAB11FIP3 RAB11FIP4 RAB17 RAB27B RAB40B RAD23B RALGDS RALGPS1 RALGPS2 RAN RAP1GAP RAPGEF3 RBP5 RCOR1 RDX REC8 RECQL RFX5 RFXAP RGL3 RGN RGS11 RGS2 RGS20 RGS3 RHBDD2 RHCG RHOBTB2 RHOF RHOQ RHOV RIBC1 RIC3 RIIAD1 RILPL2 RIMKLA RING1 RIPK2 RMC1 RMDN2 RND3 RNF217 ROGDI ROM1 RPE RPIA RPS6KA1 RPS6KL1 RRM2 RSAD1 RSRC1 RTL5 RUFY3 RUMY1 RUNDC1 RXRB S100A10 S100A16 S100A7 S100A7A SACK1A SACK1B SACS SAMD12 SAPCD1 SARM1 SAT2 SCGB3A1 SCN2A SCNN1B SCPEP1 SCRN2 SDK1 SEC14L4 SELENBP1 SELENOK SEMA3C SEMA4A SEPTIN1 SERBP1 SERPINB3 SERPINB5 SETD4 SETDB2 SFI1 SFTA2 SFTPB SFXN1 SGF29 SGSM1 SH2B1 SH2D5 SH3BGRL2 SH3BP5 SH3GLB2 SH3TC2 SHC1 SHCBP1 SHISA2 SIDT2 SIGIRR SIRT2 SIX1 SKIL SLAMF9 SLC11A2 SLC12A9 SLC14A1 SLC14A2 SLC16A1 SLC16A11 SLC16A3 SLC22A23 SLC25A34 SLC25A4 SLC25A42 SLC26A11 SLC26A5 SLC26A7 SLC27A1 SLC2A1 SLC2A11 SLC2A4 SLC34A2 SLC35D4 SLC38A2 SLC43A1 SLC43A2 SLC44A4 SLC46A3 SLC47A1 SLC4A8 SLC52A1 SLC6A17 SLC7A8 SLCO4C1 SLK SLX9 SMC2 SMDT1 SMIM29 SMIM7 SMNDC1 SMPD3 SMS SNAI2 SNAI3 SNN SNTB1 SNX30 SNX7 SOWAHC SPAG8 SPATA20 SPATA6 SPATA6L SPC25 SPDL1 SPMIP8 SPRR1B SPRR2A SPSB3 SQOR SRCIN1 SSBP4 ST3GAL5 ST6GALNAC4 ST6GALNAC6 STAP1 STARD10 STARD5 STC1 STK24 STK33 STK38L STPG3 STRIP2 STX3 STXBP2 STYX SUGP1 SULT1A1 SULT1A2 SULT1C2 SUOX SWSAP1 SYNE4 SYTL1 SYTL3 TAF1A TANGO2 TAPT1 TBCC TBCD TCN2 TCP1 TCTA TDRD10 TEAD4 TEKT5 TENT5C TESMIN TEX15 TFAM TFAP2A TFEB TGFBI TGIF1 TH THYN1 TIMM10B TLE1 TLE2 TLR2 TM4SF19 TMED7-TICAM2 TMEM125 TMEM150A TMEM163 TMEM175 TMEM213 TMEM243 TMEM25 TMEM50B TMEM53 TMEM60 TMEM64 TMEM8B TMOD3 TMPO TMPRSS2 TMT1A TMTC3 TMUB2 TMX1 TNFRSF10C TNFRSF13B TNFSF13 TNNC2 TNPO1 TNS4 TOGARAM2 TOR2A TP53INP1 TPH1 TPI1 TPX2 TRIM28 TRIM29 TRIM39 TRIM59 TRIM6 TRIM62 TRMO TRMT10B TRPA1 TSC22D2 TSNARE1 TSPAN11 TSPAN32 TSPAN7 TSPOAP1 TSPYL2 TTC16 TTC21A TTC23L TTC31 TTLL12 TTLL2 TTLL3 TUBB3 TUBB8 TUBGCP6 TUSC2 TWSG1 TXNDC11 TYMS UBA2 UBE2D1 UBTD1 UBXN11 UCHL5 UCP2 UCP3 UMODL1 UNC13B UNC45B UPK1B UPRT USE1 USP20 USP4 VANGL1 VCAN VDAC1 VDAC2 VEGFC VGLL3 VIPR1 VMAC VSIG2 WASHC2C WDFY4 WDHD1 WDR3 WDR5B WDR83 WDTC1 WFDC2 WFIKKN2 WSB2 XBP1 XRCC5 YES1 YPEL3 ZBTB22 ZBTB3 ZBTB48 ZC3H12C ZC3H15 ZC3H7A ZER1 ZFAND4 ZFP3 ZMAT1 ZMYM6 ZMYND12 ZMYND15 ZNF10 ZNF101 ZNF14 ZNF146 ZNF182 ZNF185 ZNF19 ZNF20 ZNF211 ZNF253 ZNF254 ZNF257 ZNF333 ZNF394 ZNF396 ZNF429 ZNF43 ZNF44 ZNF441 ZNF540 ZNF554 ZNF555 ZNF557 ZNF563 ZNF564 ZNF589 ZNF655 ZNF662 ZNF675 ZNF682 ZNF69 ZNF691 ZNF708 ZNF709 ZNF737 ZNF76 ZNF763 ZNF764 ZNF77 ZNF789 ZNF821 ZNF844 ZNF846 ZNF91 ZSCAN16 ZSCAN26 ZSCAN30 ZSCAN32 ZSWIM1
Column: pcbi.1004888.s010.csv--LUAD

Genes (1225): AATF ABCB6 ABHD12B ABHD14A ABHD14A-ACY1 ABHD14B ABI3 ABI3BP ABLIM2 ABRACL ACP4 ACP5 ACTA2 ACTN2 ACTR1B ACTR2 ACVR2A ACVR2B ACY1 ACYP2 ADAM19 ADARB2 ADCY7 ADGRG1 ADGRL1 ADHFE1 ADIPOR2 ADIRF ADORA2A ADORA3 ADSS2 AFG3L2 AHNAK2 AIRE AKAP13 AKNAD1 AKT1 ALDH16A1 ALG11 ALG2 ALG5 ALG6 ALKAL1 ALOX12 ALPG ALPI ALPK3 AMBP ANKK1 ANKRD13D ANKRD24 ANKRD52 ANKRD7 ANKZF1 ANO2 ANOS1 ANTXR1 ANXA11 AP1S3 AP2A2 APC APLP1 APLP2 APOBR APP AQR ARFGEF1 ARFGEF3 ARFRP1 ARHGAP4 ARHGDIG ARHGEF38 ARID1A ARID3A ARL10 ARL14EP ARL3 ARL4C ARMCX3 ARMCX6 ARPC1B ARRDC2 ARX ASB17 ASF1B ASPHD2 ASPM ATAT1 ATF3 ATG14 ATG3 ATG9A ATN1 ATP11A ATP1A3 ATP5F1E ATP6V0A2 ATP7B ATP9B ATXN1 ATXN7 AUNIP AURKAIP1 AVPR1A B4GALT6 BABAM1 BACH2 BAK1 BARHL2 BATF3 BAZ1A BCL10 BCL7A BEAN1 BET1 BICD1 BICRAL BLCAP BLNK BMX BNIP1 BOD1L1 BRD4 BRPF1 BRSK1 BSPRY BTN2A1 BUB3 C1QTNF12 C1QTNF3 C20orf204 C2CD4C C4A C4B C4B_2 CA1 CA12 CA2 CA3 CA4 CA6 CACNA1I CACNA2D2 CACNB2 CALHM4 CALHM5 CALM1 CAMK2G CAPN5 CAPZA2 CARD11 CASP10 CATSPER4 CBLN2 CBX2 CCDC102B CCDC120 CCDC177 CCDC71L CCDC8 CCDC85A CCNF CCNG1 CCNG2 CCNL2 CCNP CCR9 CCT4 CD274 CD2AP CD300C CD34 CD79B CDC20B CDC37L1 CDC42BPB CDHR4 CDK4 CDK5RAP1 CDKAL1 CDON CDYL2 CEACAM1 CELF1 CEMIP2 CEND1 CENPH CERK CETP CFAP45 CFAP91 CHCHD7 CHD2 CHL1 CHPF CHPT1 CHRAC1 CHRDL2 CHRM4 CHRNB1 CHST1 CHST7 CIB2 CIITA CKB CLASP2 CLCN3 CLCN4 CLEC16A CLEC2A CLEC3B CLIP4 CLK1 CLN3 CNIH2 CNKSR1 CNKSR3 CNN3 CNOT10 CNOT4 CNOT9 COG1 COL16A1 COL19A1 COL25A1 COLGALT2 COLQ COPS3 COPS4 COPS5 COQ10A COX6A1 COX6B1 COX7A2L CPA3 CPD CPNE5 CR1L CRABP2 CRYBA2 CRYBG2 CSHL1 CSK CSPP1 CSRP1 CSTB CTPS1 CTRL CUEDC1 CUL9 CWC22 CXADR CYB561 CYLD CYP27B1 DACH1 DAPK1 DAXX DAZAP1 DCP1A DDRGK1 DDX52 DEFA4 DEFA6 DEFB1 DEXI DGCR6 DGKI DHRS7 DHRS7C DHX32 DHX35 DHX36 DIDO1 DIP2B DIRAS1 DISP3 DLAT DLX1 DLX2 DMAC2L DMPK DMRT1 DNAJB2 DNAJC5B DNAJC6 DNASE1L2 DOCK7 DOCK9 DPYSL2 DPYSL3 DRAP1 DRC2 DRC8 DTWD2 DUS3L DUSP18 DUSP7 DXO E4F1 ECE1 ECI1 ECT2L EEF1AKMT3 EFNA5 EGFL8 EI24 EIF2B4 EIF4A1 EIF4G3 EMCN ENG ENKUR ENO2 ENO3 ENOPH1 ENSA EPB41L4A EPGN EPHA2 EPM2A EPS15 EPS8L3 ERG ERLN ESAM ETHE1 ETNK2 ETS2 ETV2 EVA1B EXOSC8 F10 F2RL3 F7 FABP3 FADS2 FAM120A FAM120AOS FAM124B FAM13B FAM151B FAM162B FAM177A1 FAM187B FAM209A FAM217B FAM78A FAM78B FAR2 FAS FAU FBLN2 FBXL14 FBXL16 FBXO24 FBXO31 FCER2 FCHO1 FCHSD1 FCN1 FCRLA FCRLB FECH FER FERD3L FEV FEZ1 FGD6 FGF11 FHOD3 FIGN FKBP14 FMO1 FMOD FNDC3A FNDC5 FOS FOSB FOXC2 FOXD3 FOXF1 FOXI3 FOXL1 FSCN2 FSTL1 GADD45G GAL3ST1 GALNT1 GALNT18 GAMT GAN GARIN5B GATA3 GATA5 GATA6 GATC GATD1 GATM GBP1 GBX2 GCK GCNT7 GCSAM GDF15 GDF6 GFPT2 GFRA4 GGA1 GGA3 GGTLC2 GH1 GID8 GIGYF1 GIGYF2 GJC3 GJD3 GLI2 GLIPR1L2 GLIPR2 GLRX GLUD1 GMEB1 GNA15 GNAZ GNB2 GNGT2 GNPTAB GNRH2 GPR143 GPR149 GPR62 GPR68 GPR88 GPRASP1 GPRASP2 GPRASP3 GPX8 GRAMD2B GREM1 GRIK5 GRIN3B GRK5 GSDMA GTF2F1 GTF3C2 GTPBP2 GUCY1A1 GYG1 GYS1 H1-3 H3C6 H4C6 HAS1 HAS2 HDAC3 HDAC4 HDGFL2 HEG1 HEMGN HERC1 HERPUD1 HLA-B HLF HMG20A HMGA2 HMX2 HMX3 HNF1B HNRNPDL HOXA5 HOXA6 HOXA7 HOXA9 HOXB3 HOXB4 HOXB5 HOXC10 HOXC11 HOXC12 HOXC13 HOXD3 HS6ST1 HSD3B7 HSP90AB1 HSPA5 HSPBP1 HTR2C IDH3G IDI1 IDO1 IER2 IER5L IFFO2 IFI44 IFNA14 IFNL3 IFNL4 IFT43 IFT80 IGF2BP1 IGF2BP2 IGLL1 IGLON5 IKBKB IL11 IL15 IL27 IL4R INA INKA1 INPP4B INTU IQANK1 IQGAP1 IRAG1 IRF4 IRF5 IRX1 IRX3 ISCU ISL2 ITGA5 ITGB7 ITPA ITPRID2 ITPRIPL2 JAML KANK2 KANSL3 KBTBD11 KCNA6 KCNC1 KCNE4 KCNE5 KCNJ11 KCNN1 KCNV2 KDSR KIAA0040 KIAA0408 KIAA0753 KIAA1191 KIF12 KIF1A KISS1R KLF4 KLF7 KLHL13 KLHL29 KNL1 KRT72 KRT73 KRTAP5-6 KRTAP5-7 KYAT1 L2HGDH LAMA3 LAMB1 LAYN LCT LDLRAD4 LDLRAP1 LEMD2 LENG8 LETM2 LFNG LGALS7 LGALS7B LGR6 LHX1 LHX8 LIMCH1 LIPI LMBR1L LMX1B LONRF2 LOXL1 LPCAT1 LRCH4 LRP2 LRP8 LRRC25 LRRC34 LRRC37A3 LRRC66 LRRC70 LRRC8A LRRC8B LRRC8D LRRD1 LRRIQ4 LRSAM1 LSM11 LTF LVRN LYN LYPD1 LYPD5 LYPLAL1 LZTS1 MAB21L1 MAD2L1BP MADD MAF MAL MAN2A2 MAP1LC3B MAPK11 MAPK12 MAPK4 MAPK8 MARCHF6 MARCHF9 MAT2A MAX MBNL1 MCF2L MCM6 MCRS1 MCUB MEAF6 MECOM MED13 MED16 MED31 MEGF8 MEIS2 METRN METTL1 MFAP3L MFSD2A MGARP MICALL1 MKNK2 MKRN1 MLF1 MLLT10 MLN MOCOS MOK MPEG1 MPPED1 MROH7 MROH8 MRPL20 MRPL33 MRPL49 MRPL55 MRPS18B MRPS26 MRPS7 MS4A14 MS4A8 MSTO1 MSX2 MTCH1 MTMR4 MUC20 MX2 MXRA8 MYCN MYL3 MYL6 MYL6B MYL7 MYLK MYO1A MYOZ2 NAA10 NANOS3 NASP NAXD NBEA NCK2 NCOA3 NCOA4 NEDD9 NEFM NEGR1 NEK1 NEK10 NEK6 NEK7 NEK8 NELFE NELL1 NEMP1 NENF NFKB1 NFKBIE NGDN NIBAN1 NIPA1 NKAIN4 NKX2-5 NLRP2 NLRP6 NLRP7 NMNAT3 NNAT NOD1 NOM1 NOP10 NOS2 NOVA1 NPM1 NPTX1 NPY1R NPY5R NR1D2 NR1H3 NR2F6 NRBF2 NRF1 NRG3 NRP2 NSD3 NSMAF NTF3 NTNG1 NTRK2 NTSR1 NUDT10 NUDT11 NUMBL NUTM1 NWD1 ODC1 OLFM3 OPHN1 OPRL1 OR10G2 OR10V1 OR13A1 OR1D2 OR2B11 OR2V2 OR5A2 OSBP OTULINL OXR1 P2RX1 PADI3 PAK2 PARL PARM1 PCBD2 PCBP4 PCED1A PCGF5 PCGF6 PDE3B PDGFB PDIA2 PDLIM4 PDXP PEAK1 PEBP1 PEDS1 PEDS1-UBE2V1 PFKFB4 PFKL PFN1 PGGHG PGK1 PGLYRP2 PGLYRP4 PGPEP1L PHF2 PHLDA3 PHOSPHO1 PHOX2B PIH1D1 PIK3CA PINLYP PIP5K1C PIR PITX2 PJA1 PLAG1 PLEKHA8 PLOD2 PLPP6 PLPP7 PLPPR5 PLS3 PLSCR3 PLXDC2 PMEPA1 PNCK PNMA2 PNN POLR3B POLR3E POU4F1 PPFIA2 PPFIBP1 PPIL2 PPIL6 PPM1A PPP1CB PPP1R10 PPP1R3B PPP1R3D PPT2 PRDM14 PRDM5 PRKAA2 PRKAG2 PRKCI PRKCQ PRKD3 PRKG1 PRKG2 PROM1 PRPF6 PRR11 PRR22 PRR5L PRR7 PRRT1 PRXL2C PSMA3 PSMB10 PSMD11 PSMD3 PSMF1 PTCH2 PTGES3 PTMA PTPN1 PTPN22 PTPRC PTPRG PTPRH PTPRM PTPRZ1 PUDP PXDC1 QRICH2 QTGAL R3HDM4 RAB1B RAP1GAP RAPGEF3 RAPGEF4 RARRES1 RBBP7 RBM11 RBM17 RBM47 RBMXL2 RBX1 RCSD1 REL RELL2 REN RERE RFX4 RFX7 RGPD5 RGPD8 RGS11 RGS12 RGS19 RHAG RHBDF2 RHOBTB1 RIOK3 RIPK4 RIPOR2 RNF11 RNF19A RNF7 RNFT1 RORA RPA1 RPH3A RPL12 RPL28 RPL29 RPN1 RPN2 RPS25 RRAS2 RRP1 RRS1 RSPH9 RTL4 RTN1 RTN4RL2 RUFY3 RUNX1 RUVBL2 RXFP2 S100A7 S100A9 SACK1B SACK1D SACK1H SALL1 SAMD10 SAMM50 SAP25 SART3 SCAF11 SCAND3 SCHIP1 SCIN SCML1 SCUBE1 SDF2L1 SDK2 SEC11A SEC14L1 SEC24A SEC61B SELENOO SEMA3B SEMG1 SEMG2 SENP3 SEPTIN4 SERPINB3 SERPINE2 SERTAD1 SERTAD3 SESTD1 SFXN2 SGCB SGCZ SGK3 SH2D3A SH3BP4 SHC2 SHE SHH SHISA4 SHLD2 SHROOM1 SHROOM4 SIM1 SIRT6 SIX5 SKA2 SKAP1 SKAP2 SKIC2 SKIDA1 SKOR2 SLC12A6 SLC13A3 SLC16A2 SLC16A3 SLC17A4 SLC17A6 SLC17A7 SLC25A22 SLC25A46 SLC26A7 SLC2A1 SLC2A14 SLC35A5 SLC35B1 SLC35B2 SLC35D4 SLC37A4 SLC44A5 SLC46A2 SLC46A3 SLC48A1 SLC4A11 SLC4A8 SLC67A1 SLC6A8 SLC8A3 SLFNL1 SMARCD3 SMARCE1 SMC4 SMCO4 SMG1 SMG6 SMG7 SMIM5 SMPD2 SMTNL2 SMUG1 SMYD4 SNCG SNX10 SNX17 SOD3 SORL1 SORT1 SOWAHA SOX1 SOX14 SOX17 SOX18 SOX2 SOX21 SOX7 SOX9 SP8 SPACA5B SPAG6 SPAG7 SPATA6L SPATS2L SPHK1 SPRED2 SPTA1 SRF SRPK3 SSH3 SSPN SSR4 ST3GAL1 ST6GALNAC3 ST8SIA6 STAM STAP1 STARD8 STAT1 STK24 STK26 STK32B STOM STT3A STX10 STX4 SUCLG2 SUGT1 SYCP2 SYDE2 SYNC SYNGR2 SYPL1 SYT8 TACC1 TAGLN2 TAL1 TAMALIN TAPBP TARBP1 TBC1D10A TBC1D16 TBC1D21 TBC1D4 TBCEL TBX20 TBX3 TBX5 TCF21 TCF7L2 TDRD10 TDRP TECPR1 TEKT4 TENT5C TFAP2B TFE3 TGFB3 THG1L THNSL1 THOC5 THOC7 TIAM2 TIMM8A TJP2 TJP3 TLX3 TM4SF1 TM7SF2 TM9SF4 TMEM102 TMEM107 TMEM140 TMEM144 TMEM150A TMEM151A TMEM151B TMEM179 TMEM190 TMEM192 TMEM198 TMEM200B TMEM212 TMEM232 TMEM238 TMEM51 TMEM62 TMIGD1 TMSB15A TMX3 TNFRSF6B TNFSF12 TNFSF12-TNFSF13 TNFSF13 TNK1 TNNI2 TNRC18 TOMM20L TP53I11 TP53RK TPST2 TRABD TRABD2A TRAF3IP2 TRAF3IP3 TRAF5 TRAPPC4 TRAPPC6B TRIAP1 TRIL TRIM4 TRIM45 TRIM51 TRIM8 TRMT61A TRO TRPA1 TRPC5 TSC22D1 TSPO TTC7B TTC9B TUBA1B TUBB1 TWIST1 TXLNB TXNDC17 UBA7 UBASH3B UBE2E2 UBE2J1 UBE2J2 UBXN8 UCK2 UGT1A6 UGT1A7 UGT3A2 UQCRHL USHBP1 USP37 USP39 USP4 USP46 USP6 UTP14C UTRN VANGL2 VASH2 VAV1 VEGFC VEZT VGLL2 VOPP1 VPS16 VPS18 VSIG2 VWA2 VWCE WAC WDR31 WDR37 WDR38 WDR54 WFS1 WHR1 WHRN WIF1 WNT10A WNT11 WNT3A WSCD1 WTAP WWC3 XIRP1 XRCC1 XRN2 YIF1A YIPF6 YPEL2 YPEL5 YWHAG ZBTB22 ZBTB7C ZC3H7A ZC3HAV1L ZDHHC12 ZDHHC14 ZEB1 ZFAT ZFHX3 ZFHX4 ZFYVE27 ZGPAT ZIC2 ZIC5 ZMAT2 ZNF157 ZNF185 ZNF197 ZNF232 ZNF35 ZNF445 ZNF503 ZNF564 ZNF574 ZNF575 ZNF627 ZNF662 ZNF683 ZNF710 ZNF784 ZNF804B ZNF813 ZNF839 ZNF865 ZNHIT2 ZPBP ZSCAN21
Column: pcbi.1004888.s011.csv--CD34-specific
Caption: line based on our differential binding analysis using the DNase-seq/motif data, as described above (**S4 Table**)  Lists of genes differentially bound by STAT3 in NB4 and CD34+ cell lines.(CSV)  Click here for additional data file

Paper: PMC4856318 (part 1 of 2)
